Paper: PMC2966333
Gene lists read by software from the paper's tables and supplementary files (Rummagene). Names were converted to human gene symbols, whatever the organism studied; row order is not kept.

Column: 1471-2164-10-S2-S7.nxml--AQP_Type
Caption: and chicken (9) were identified has having suggested expression in at least one of **5**  Body sites and corresponding expressed chicken aquaporins that could be used as models for understanding mammalian aquaporinsAQP0AQP1AQP3AQP4AQP5AQP7AQP9AQP11AQP12
Genes (9): AQP1, AQP11, AQP12A, AQP3, AQP4, AQP5, AQP7, AQP8, AQP9

Column: 1471-2164-10-S2-S7.nxml--Aquaporin
Genes (6): AQP1, AQP12A, AQP3, AQP4, AQP5, AQP9

Column: 1471-2164-10-S2-S7.nxml--Aquaporin_Type
Genes (9): AQP1, AQP11, AQP12A, AQP3, AQP4, AQP5, AQP7, AQP9, MIP
